Gene lists read by software from the paper's tables and supplementary files (Rummagene). Names were converted to human gene symbols, whatever the organism studied; row order is not kept.

Genes (462): ACTG1, PTTG1IP, PPP2CA, CD59, ADD1, CD63, CHGB, PLP1, TMBIM6, AP3D1, PPP1CB, RTL8C, MT-ND1, TPT1, PHB2, TUBA1B, CALM1, BAMBI, NLRP1, CALM3, ITM2B, DYNC1LI2, MAP2, GPR39, CHRNB4, ARF1, AMBRA1, GSN, NUCKS1, TAF7, GNAS, DSTN, HNRNPU, MT-ND2, PPDPF, SURF4, CYC1, TXNL4A, ITM2C, MRPL20, SPARCL1, ACTB, DYNLL1, EEF1A2, GRN, B2M, KDM5B, MAP1B, MARCKSL1, HLA-B, LAPTM4A, SRP9, RETREG2, SOX8, TPI1, CST3, YWHAG, KIF5C, IGFBP2, SPARC, RAB14, SHC4, RHOC, GCC1, PCOLCE2, MT-CYB, SERPINA3, TUBB4B, GABARAPL2, ZIC1, NDFIP1, APBB1, VSNL1, C1QC, NTRK2, UQCR10, MIF, MLF2, UBB, PTN, GJA1, RAC1, SNX6, OOEP, MT-ND4L, NUDCD3, AGT, ABHD2, PEG10, H1-0, DGKI, LAPTM4B, CD99, TMED9, TUBD1, DDX5, BEX1, LTBP3, CPLX2, RHOA, C1orf122, MT-CO3, ID3, CD74, GLRX5, ZNHIT1, TEX36, CAMKK2, ADGRG1, ATP1A1, IQCK, CTSD, NACC2, RCN2, UTY, SAT1, ARL6IP1, LGALS3BP, HMGN2, YWHAH, DBT, STEAP1B, TRIM28, HOPX, DNER, JUND, ZNF90, RPL29, RHOB, ANK2, MAMDC2, CTSB, SLC25A26, GNB1, ATP6V1B2, SNU13, SLC25A4, QKI, NME1, MAP7D1, HLA-A, CLDND1, TRAF4, CLIC4, LRP1, YWHAZ, NUCLEOLIN, HSPA5, MDFI, SOD1, SLC39A6, CSRP1, METTL9, PSMB4, HLA-C, SNN, YWHAE, CPE, CENPB, PSAP, RBFOX2, GPM6B, P4HB, RRAGA, ANAPC11, BAIAP2L1, DHX15, CXXC5, CDKN1B, TSC22D1, AGAP1, MECOM, CD99L2, CADM4, GDI1, SLC1A3, APOE, CCDC85B, KIF5B, NRN1, VIM, CFL1, ATP6V0E1, ZNF44, COPS9, AP2M1, SCD, GABARAP, SMOC1, EEF2, EEF1A1, PCSK1N, OCIAD1, UBC, AQP1, OPHN1, MAP1A, ATP6AP1, MEST, BEX4, TSPAN7, RPL36AL, CALM2, BTG1, DPYSL2, PDGFRA, TAOK3, AP2B1, H3-3B, BMERB1, TSPAN3, TBCB, APOD, MAPT, MT-ATP8, KIZ, TCEAL8, GPM6A, CCND2, TSPAN9, SETD4, STUB1, CLCN6, NBEAL1, SCD5, CNDP2, MARCKS, DAB2IP, AKAP19, SOD2, GPRC5B, TUBB2A, RTN4, APLP2, ETV1, SEC61A1, APOC1, RHOT1, SYN1, SELENOM, CLU, SDCBP, OLIG1, ARL14EPL, NHSL1, MT-CO2, TNKS2, POLA1, MRFAP1, MGST1, NBDY, SEPHS2, SLC22A17, TCEANC2, ZBTB18, CALR, CCNI, CEND1, MAP3K13, SLC35F2, GFAP, TUBB, EIF4A2, ZYG11B, IMP3, SENP7, LAMP1, CLTC, CDC42EP4, C1QL1, ASTN2, EDARADD, RALGPS1, LMBRD1, ITM2A, RAB31, PLOD1, MATR3, ATP1A2, BRK1, GPC1, GPX4, RPN2, TSC22D4, ANXA6, SNX22, DKK3, ENO2, LY6E, H1-10, GATM, SDC3, UGP2, DBI, PUF60, UBE2Q2, GAP43, CANX, MT-CO1, PPP1R12B, GADD45B, NKIRAS1, HEY1, ANXA5, UCHL1, APP, GABRD, STMN2, CTR9, DTWD2, NDRG4, CRYAB, GPNMB, ABLIM1, SDF4, NAPB, GCDH, CLSTN1, SMCO4, SEPTIN2, RAB7A, MT-ND3, DYNC1H1, MAGED1, MIA3, SCAND1, FNDC3A, PSMB1, TXNRD1, SPTAN1, EMC4, TRIB2, GNB2, GAPDH, OAZ1, COPS6, GLUL, HBA2, RAB3GAP2, SLC25A3, CNBP, CSDE1, RTN1, LTAP1, CCSER1, MT-ND6, TRABD2A, SUMO3, PLEKHA7, YWHAQ, SAR1A, PSMB6, ARB2A, SYT16, PEA15, SERINC1, MT-ND5, GMFB, ITCH, CAPNS1, HBA1, IL6ST, CKB, C18orf32, SYT11, IGF2, CHI3L1, FER, S100B, CAMK2N1, MT-ND4, SLC25A6, HSP90AA1, NPDC1, PATJ, SH3BGRL3, NDRG2, CBLN1, LRRC28, STMN1, PRNP, PIPOX, IGFBP5, PARP10, GSPT1, DAPK1, SQSTM1, ATP6V1G1, METRN, APMAP, CBLN3, HNRNPK, CD81, GOLGA3, NGRN, YWHAB, SERPINE2, CD276, HNRNPA1L3, CLDN5, SLC35F1, ATP6V0C, ANKUB1, DDIT4, PKM, UTP23, PCNP, CYCS, SCARA3, EIF4B, BHLHE40, A2M, DNAJB1, PIGK, CNN3, PTPRG, MICOS10, SCRN1, SNRPN, PLD3, HS3ST4, PTEN, SARAF, PTPRZ1, MT-ATP6, MDH2, TIMP2, BEX3, BSG, CHCHD3, KIAA2012, EIF1B, HTRA1, IFI6, WDPCP, NCBP2, UBAC2, MTURN, CDK2AP1, PTGDS, TMEM116, MFGE8, CTXN1, WDR47, BAALC, HSPA8, DDR1, PDZD2, APLNR, DDX17, PSMA4, EIF1, SULF2, CIRBP, BCAN, SERPINB6, EIF4H, GAREM1, S100A16, SLC25A5, ACLY, AKAP12
Column: 13059_2025_3536_MOESM8_ESM.xlsx-4_m6A-Unnamed_2

Paper: PMC11954306
